Paper: PMC4924700
Source: Rummagene, which extracts columns of genes from supplementary tables. Genes are given as human symbols even where the study used another organism, and not in the table's order.

Column: oncotarget-07-14095.nxml--Variables
Genes (6): RUNX3, SOCS1, CACNA1G, IGF2, CRABP1, NEUROG1
